Source: Rummagene, which extracts columns of genes from supplementary tables. Genes are given as human symbols even where the study used another organism, and not in the table's order.

Genes (12): AKR1C3, ANG, AURKA, C1R, CA9, CCNA2, CHEK1, KIF11, PCK1, SRC, TTR, TYMS
Column: Table1.docx-0-Gene_name

Genes (12): ADH1C, ALDH2, ALPL, ARG2, CYP2C9, DTYMK, FABP5, FABP6, RBP4, SERPINA1, TK1, UCK2
Column: Table1.docx-0-Gene_name_1

Genes (11): CDK1, CHEK2, CYP1A2, CYP3A4, DKK1, MELK, NEK2, PKM, PLK1, TOP2A, WNT3A
Column: Table1.docx-0-Gene_name_2

Paper: PMC12675460
